Gene lists read by software from the paper's tables and supplementary files (Rummagene). Names were converted to human gene symbols, whatever the organism studied; row order is not kept.

Genes (14): IL27, IL7, IL2, IL18, IL9, IL31, IL6, IL10, IL5, IL15, IL17A, IFNG, LTA, IL4
Column: v1.xml-Table_5-Cytokine

Paper: PMC13759798
